Paper: PMC9174088
Source: Rummagene, which extracts columns of genes from supplementary tables. Genes are given as human symbols even where the study used another organism, and not in the table's order.

Column: jat-29-825.nxml--Genes
Caption: IL-1βIL-6TNFαIL-4IL-10ARG136B4ACTB
Genes (5): ACTB, ARG1, IL10, IL4, IL6
